Paper: PMC2914114
Source: Rummagene, which extracts columns of genes from supplementary tables. Genes are given as human symbols even where the study used another organism, and not in the table's order.

Column: v1.xml-Table_1-Symbol
Genes (89): ABCA1, ABCA12, ABCA13, ABCA2, ABCA3, ABCA4, ABCA9, ABCB1, ABCB11, ABCB4, ABCB5, ABCB6, ABCC1, ABCC10, ABCC11, ABCC12, ABCC2, ABCC3, ABCC4, ABCC5, ABCC6, ABCD1, ABCD3, ABCD4, ABCF1, ABCG2, ABCG8, ACTB, AQP1, AQP7, AQP9, ATP6V0C, ATP7A, ATP7B, B2M, GAPDH, HPRT1, MVP, RPL13A, SLC10A1, SLC10A2, SLC15A1, SLC15A2, SLC16A1, SLC16A2, SLC16A3, SLC19A1, SLC19A2, SLC19A3, SLC22A1, SLC22A2, SLC22A3, SLC22A6, SLC22A7, SLC22A8, SLC22A9, SLC25A13, SLC28A1, SLC28A2, SLC28A3, SLC29A1, SLC29A2, SLC2A1, SLC2A2, SLC2A3, SLC31A1, SLC38A2, SLC38A5, SLC3A1, SLC3A2, SLC5A1, SLC5A4, SLC7A11, SLC7A5, SLC7A6, SLC7A7, SLC7A8, SLC7A9, SLCO1A2, SLCO1B1, SLCO1B3, SLCO2A1, SLCO2B1, SLCO3A1, SLCO4A1, TAP1, TAP2, VDAC1, VDAC2
